Paper: PMC9948016
Source: Rummagene, which extracts columns of genes from supplementary tables. Genes are given as human symbols even where the study used another organism, and not in the table's order.

Column: DataSheet_2.xlsx-SE-related_genes-Unnamed_6
Caption: and transport,” “Hippo signaling pathway,” “fluid shear stress and atherosclerosis,” and so on ( **Figure S1**)  Click here for additional data file
Genes (632): CLIC1, NR1D1, ARHGAP5, EAPP, RNASE4, TSKU, SERPIND1, MAP4K4, ERN1, DHRS3, ALDH3A2, SNTB1, ITIH2, FURIN, SEMA3B, CCDC85C, PLA2G2E, CPA1, SREBF1, SUPT4H1, ACSM2B, C1GALT1, FTH1, SETD5, CAMK2N1, ZFP36L1, FNIP2, SMAD3, PXDC1, DDX1, TRIB1, LPIN2, SRCIN1, HLF, AKR1C3, CXXC5, F2, TTLL2, APOA2, ATP2B2, SLC16A5, MGLL, MAML3, PTPRK, CD44, RAB4A, NEK10, JADE2, UNC93A, EFNA1, ACTN4, NHERF1, BCAR1, SLX4IP, ALB, WEE1, MBL2, BTBD19, STPG4, SSUH2, ANKRD39, TOB1, SRP9, SNRPD3, ADGRL2, TCF23, SYNJ2, ADRA2C, NR2F6, LRMDA, FTL, FMO5, CDKN1B, MSL1, VSNL1, TGIF1, CERS2, SLC45A1, MLLT6, SERPINE2, CPPED1, PTBP1, UGDH, RAF1, SH2D4B, EPDR1, LYZL1, HNF1B, B4GALT5, PIM3, ZFP36L2, TNFSF10, UPK3A, SCD, TF, SIPA1L3, GRHL2, ID2, RNF220, A2M, AJUBA, ETV4, HIF1A, GADD45B, KALRN, CNOT11, TIMP4, NFIA, FRY, ZNF367, PTTG1IP, PLIN2, TNS3, MPLKIP, AHSG, MCTS2, C9orf50, CTDSPL, GPT2, MGST2, DNAJB1, GNA12, GDF15, STK39, ARID5B, ONECUT1, STK40, SQSTM1, CFLAR, EPOP, SMAD7, CEBPA, PER2, ACTL7A, MGAT4A, LDLR, NUPR1, HECTD1, SEMA7A, INSIG2, CCL20, DLC1, SP3, GPC3, CNGB1, FADS1, DUSP6, AMBP, IGLL1, PLA2G6, KTN1, EHF, HDGF, CP, C3, ERF, ARID1A, RASGRF1, SFXN5, SNORC, PIM1, IGF2BP1, PPARGC1A, CHDH, SPATS2L, MACROD2, EWSR1, FBXW2, FBXO25, TBX3, KCND2, KCNK9, ZNRF3, TFB1M, TM4SF1, RHOU, NR2F2, ERBB3, TGFBR2, SPIRE2, EGFR, SHB, PROX1, TP53INP2, RPS6KA3, CDKN1A, AKAP12, KRABD4, ROBO1, CYP24A1, NR1H4, VWA1, AXIN2, TMIGD1, MARCKS, ITGA2, RASSF10, PPP6R2, C22orf31, KDM2A, CDC34, NPPA, CYP1A1, SPRY1, FGFR3, WDR72, GLUL, NAA20, BCAM, ASPSCR1, RTN4RL1, AZIN1, ARHGAP29, SOCS6, TMEM17, GPX4, NAGPA, NEDD9, AHCY, ETS2, GLS, LYZ, STK35, POU2AF1, EXOC3L4, HGD, MEGF9, NDUFV2, COBLL1, CCN2, DIP2B, SHLD1, CXCL12, CUEDC1, FOXA3, GAPDH, CLCF1, CYP27A1, ZMIZ1, IRX3, NQO1, SOWAHC, SMURF1, COX19, NFIC, SH3BP4, PC, SCN1A, RFFL, SPEN, SERPINE1, HNRNPUL1, ZBTB7B, DIDO1, CAPZA2, STK17A, ELL, DSP, IRF2BP2, STX10, SLC2A2, ROCK2, SBF2, ATAD2, FLNB, SELENOP, PPP1R3G, PLXND1, CPT2, SLC22A23, AIG1, BCL6, RHPN2, IGFBP1, CMIP, TRIM71, RFC3, ZNF444, FBXO31, PEG10, IL17RE, ZFAND2A, MMD, UGGT1, SLC40A1, EVA1A, MYO18A, SMARCA1, TRNP1, RHOH, ST3GAL2, KDM4C, BCAT1, TNFRSF1A, PTP4A1, ACSL6, ST6GAL1, GATA4, PCBP1, FASN, EIF4B, SHANK2, ZNF281, ADGRF1, ITGB5, BMP2, TMEM123, KLB, ENO1, APOC3, RNF114, GAS2, SOX5, ADGRV1, MYH9, PTP4A2, IRF2BP1, DUSP9, UMPS, EGLN3, MPST, ANXA2, JAG1, LPP, C5orf47, RANBP3, PTPRF, SLC38A3, FAM171A1, ZBTB16, DUOX2, GSE1, PKN2, PLEKHG6, APOB, SNX5, EPHA2, POU5F1B, TEAD1, HEPACAM, SERTAD1, HS3ST5, RREB1, MTUS1, SLC7A6, PLXNB1, ARHGEF10L, PCSK6, SP1, MAX, THRB, RTKN2, DUSP10, MAT1A, HNF4A, PRUNE1, ABCA1, DAG1, SHC1, MTMR2, SLC39A14, FN1, GSN, BAHCC1, ZC3H4, ADGRG6, BPIFB2, NHSL1, PTPN1, ZNF469, BRD2, CEACAM16, TOB2, RAI1, BAAT, FRAT1, ZMYND8, FGL1, MSI2, FAM133B, PTTG2, RBCK1, NKD1, ANKRD13D, HS1BP3, STAU1, VTN, SETBP1, SLC22A7, SLCO2B1, TNFAIP3, TAT, ID3, HS3ST3A1, ANKRD40, MYL12A, ZNF217, SRP54, NRP1, ARHGEF16, VPS37A, SERPINA1, LMNA, TBL1XR1, MCL1, ZNF516, KLF9, CEMIP2, AGT, PROC, ARL4C, DEPP1, EEIG1, HEG1, ACTB, KANK1, PEX13, HJV, SRSF10, RHOB, DHX8, IL1R2, SEC23A, TRIM47, FGA, MBNL2, PRM1, SIAH2, TNRC18, CBX3, RASEF, SLC43A1, SLC2A9, LRP1, KAZALD1, ID1, LRP5, GPRC5C, APH1B, SLC22A25, NR0B2, E2F6, CHKA, ZKSCAN1, SMNDC1, FILIP1L, EML4, SLC13A3, ANP32A, GZMB, VEGFA, TBC1D8, HAAO, MLX, SLC35E2B, FST, ERRFI1, F5, SLC25A42, REPIN1, RNF123, PHF12, ABHD2, KRT8, AKR1C1, ITPR2, CEBPG, ARHGAP18, ZYX, FNDC3B, ZNRF1, MBNL3, TRIM69, EPAS1, UBC, NPAS2, RBM39, SHROOM1, KDM6B, SERINC5, MYADM, SLC7A5, FOXQ1, NADK2, DUSP1, PARD6B, FAXDC2, LGALS8, HNRNPL, MAN1A1, CHN2, SLC38A2, USP12, SDC1, ACSM5, FOXA1, GK, TBC1D16, BCL9L, TOX3, TRIB3, MRPS23, UPB1, CALD1, BMP4, DAB2IP, PAH, PHACTR2, CPLX2, MECOM, SORBS1, TCIM, BHLHE40, PRPSAP1, PRKAA1, NUP210, NFE2L2, HNF1A, CRYBG2, ECH1, MYBPC1, APOC1, LYZL2, ERGIC1, ARID3A, ANG, FZD5, CTNND1, ENSA, BMF, TGFBR3, HHEX, ZFPM1, ZBTB7A, PPP1R10, FMNL2, CCNQ, NCOA2, WDR18, ACVR1B, PAWR, ALDH1A1, CDC42EP1, IER3, OLIG3, TSPYL5, AKR1C8, RALY, TRAM2, STT3B, HEXIM2, TGM3, RNF43, MASP1, CLU, HES1, GSAP, CEBPB, DNASE1L3, CRIPTO, COL18A1, XXYLT1, MSH5, AGTR1, SLC29A3, ZNF703, ABCA8, NOX3, BRD4, KLF6, SPTBN1, PARP11, CAPN12, STRN3, ZFHX3, JAML, UPP2, HSD17B2, HABP4, CPQ, FAM184A, VAV2, ETFB, BCL2L1, SKIDA1, BAMBI, TECTB, PLD1, SH3PXD2A, CTDSP1, CEACAM1, MIDN, IGF2BP3, APOM, NUAK1, H6PD, RAI14, AGFG1, SLC17A2, ABLIM3, CLIP1, ZFP36, MKKS, XBP1, THOC5, FGFR4, C2orf72, DHCR24, SIK1, ACSL3, CTNNBIP1, BCOR, FGF19, SAMD4A, TLE3, TFPI, SLC45A4, TMEM37, FSCN1, LIMK2, PLXNB2, HNMT, PKDCC, SERPINA5, EPHB4, NR4A2, LARP1, CHST13, PARD3, KLHL21, FAT1, C12orf76

Column: DataSheet_2.xlsx-upregulated_SE-related_genes-Table_S3_upregulated_SE-related_genes
Caption: and transport,” “Hippo signaling pathway,” “fluid shear stress and atherosclerosis,” and so on ( **Figure S1**)  Click here for additional data file
Genes (76): ITGA2, CPA1, CPLX2, KCNK9, SLC45A4, KAZALD1, SEMA3B, OLIG3, TMIGD1, GLUL, NUPR1, CYP24A1, NQO1, LYZ, SLC7A6, PEG10, TBC1D16, IGF2BP1, C9orf50, CAPN12, ARID3A, MYBPC1, SQSTM1, MSH5, ACSL6, ADRA2C, ETV4, FOXQ1, DUOX2, BMP4, GLS, ATAD2, EHF, BCAM, GPC3, RASGRF1, CHKA, FGF19, BCAT1, IGF2BP3, ARHGEF16, SERPINE2, PLA2G6, IRX3, ROBO1, CEACAM16, CCL20, ZNF703, TGM3, RASEF, SEMA7A, TRNP1, AKR1C3, SPIRE2, CRIPTO, DUSP9, RNF43, EGLN3, LYZL2, UPK3A, NKD1, SNORC, ASPSCR1, SH2D4B, SIPA1L3, AXIN2, RTKN2, MECOM, SCN1A, CUEDC1, TRIM71, HS3ST5, PKDCC, ANXA2, RFC3, STK39

Column: Table_1.docx-0-Gene_symbol
Caption: 462 and 262 SE-related genes were identified in HepG2 and HuH7 cell lines ( **Table S2**)  Click here for additional data file
Genes (23): SQSTM1, ETV4, NQO1, ROBO1, DUSP9, STK39, ITGA2, SEMA7A, ARID3A, AKR1C3, BCAT1, RTKN2, TMIGD1, IGF2BP3, ANXA2, HS3ST5, ACSL6, TRNP1, CUEDC1, CCL20, CYP24A1, GLS, EGLN3

Column: fonc-13-1043203.nxml--Gene_symbol
Caption: S4 . According to the results of the multivariate Cox regression analysis shown in **Table 1**  Univariate and multivariate Cox regression in TCGA-LIHC patientsHR (95%CI)RTKN2HS3ST5SQSTM1ETV4ACSL6
Genes (5): HS3ST5, ETV4, ACSL6, SQSTM1, RTKN2
